Gene lists read by software from the paper's tables and supplementary files (Rummagene). Names were converted to human gene symbols, whatever the organism studied; row order is not kept.

Genes (7): KLF4, NANOG, POU5F1, SOX2, CD44, PROM1, ALDH1A1
Column: oncotarget-08-5603.nxml--Stem_cell_markers
Caption: in BCC cells. Loss of VEGF-C expression diminished the expression of the CSC markers SOX**2**  The association between stem cell markers and YAP1 expression in skin cancer datasetsOCT4SOX2NANOGKLF4ALDH1A1CD44CD133

Paper: PMC5354933
